Paper: PMC7539406
Gene lists read by software from the paper's tables and supplementary files (Rummagene). Names were converted to human gene symbols, whatever the organism studied; row order is not kept.

Column: 12886_2020_Article_1668.nxml--Unnamed_0
Caption: There were no significant changes observed in the GCL (Table **4**)  GCL thickness (μm) before and after surgery with OCTG1G2G3G4G5G6
Genes (5): BAG6 CLIC1 PRB3 GPANK1 C6orf47
